Paper: PMC11815970
Source: Rummagene, which extracts columns of genes from supplementary tables. Genes are given as human symbols even where the study used another organism, and not in the table's order.

Column: mmc1.docx-2-Primer_name
Genes (9): CCN2, PECAM1, NOS2, HAVCR1, SOD2, C3, DDIT3, SERPINE1, HPRT1
